Gene lists read by software from the paper's tables and supplementary files (Rummagene). Names were converted to human gene symbols, whatever the organism studied; row order is not kept.

Genes (29): CFTR, PAH, ALG8, ALG9, GFUS, MAN2B2, ALG3, ALG1, MAN1B1, STT3A, OSTC, MOGS, MGAT2, ALG11, TUSC3, PMM2, STT3B, ALG6, FUT8, SSR3, ALG12, DPAGT1, ALG14, RFT1, MPI, B4GALT1, ALG2, FCSK, DDOST
Column: Table_2.XLSX-CDG_prevalence-Unnamed_2
Caption: 1. The full list of all defects in all assessed populations is shown in **Supplementary Table 2**  Click here for additional data file

Paper: PMC8383291
